Paper: PMC8964368 (part 3 of 4)
Gene lists read by software from the paper's tables and supplementary files (Rummagene). Names were converted to human gene symbols, whatever the organism studied; row order is not kept.

Column: Data_Sheet_1.XLSX-Sheet_2-Unnamed_9
Caption: for cochlear transcriptomes across 27 samples from the above three types of SNHL models (**Supplementary Table 1**)  Click here for additional data file
Genes (224): MYO1H, ZBTB17, FANK1, RSPH4A, SLC7A6OS, LRRC74B, ENKUR, WDR89, TMEM212, CLCN7, FAM81B, CFAP70, HHLA1, WNT11, UBTF, HSF1, SEC14L3, GRAMD1A, MAK, PKN3, ZPLD1, TMEM232, SAXO4, NR2C2AP, ING1, PSMB4, NHLRC4, STMND1, MYL12B, TMEM52, SNX15, MRPS18B, CCDC187, RPS6KB2, DNAH10, USH1C, VWA3A, ESPNL, HNRNPL, AGR2, WNT3, MEIG1, LHX3, CDK9, RPL37, SH3GL1, ADGRG6, KDR, FAM3D, TAOK2, RARRES2, CXCL14, FLAD1, LRRC3C, LYPLA2, TTC21A, ELK4, ODAD2, AGR3, LDLRAD1, SHANK3, NME5, TCP11, HPN, SSC4D, PRR29, NEU3, HDAC7, CDHR3, LIAS, LRRC34, TRIM26, LRRC43, SERPINB11, FBXL12, SERPING1, NME9, DNAH6, NINJ1, TTC16, SMARCB1, SLC23A1, MYBPC1, LOXHD1, OTOG, PROSER2, FOXS1, CFAP65, DNAAF3, SLITRK6, INO80B, RSPH14, VPS72, SOD3, KXD1, NAA80, EFCAB6, ESYT3, SPAG16, SELENBP1, CCDC81, CHST5, EYA2, NOX3, LIME1, TEKT4, LRRC46, TTC29, MTX1, FAM216B, AGA, GLB1L2, DYNLT4, CFAP251, LRRC36, LRGUK, DRC3, CCDC146, TBKBP1, VCAN, DNAH3, ZC3H3, RANBP3, CFAP45, CFAP77, CIMAP1B, SCEL, DNAI3, MYO3B, CFAP126, CMTM8, ADAM11, QTRT1, PYGO2, CCDC121, YJU2B, PPP1R9B, DRC11, CFAP46, RBM25, CFAP43, RGS22, PIAS4, CFAP263, CFAP69, TMEM190, UBXN10, TEKT1, NOS2, CACNA1E, TTLL9, NEK5, DRC10, PPARGC1B, ELFN1, NTN1, LRRC56, INF2, MIA, RCHY1, SAXO2, SPATA18, BMP2, FNDC7, ENO4, DNALI1, TEX52, DRC7, TTC34, ZNF423, CDH26, FOXA1, CAPSL, BAHD1, TAS1R1, KCNRG, DRC1, PCDH20, CDCP2, MRPL37, FAM47E, SNTN, FAM167A, TRAF4, TMEM238, PDLIM7, ADGB, CCDC33, DRC5, ABCF1, NOSTRIN, DNAI7, PIGT, CFAP91, E4F1, DNAH5, CIB3, SMG9, TSEN54, SPAG8, CCDC78, OC90, ARMC6, CLXN, HYDIN, FMO3, LRRC28, CDK11B, PRXL2A, DYNLRB2, AK7, DNAH9, ODAD4, SLTM, SPEF2, WDR90, DRC12, TMPRSS9, CFAP206, LRP10, BRICD5, CIMAP3, SART1, TBATA

Column: Data_Sheet_1.XLSX-Sheet_2-Unnamed_10
Caption: for cochlear transcriptomes across 27 samples from the above three types of SNHL models (**Supplementary Table 1**)  Click here for additional data file
Genes (185): MIIP, DHX34, KARS1, ARRDC1, IST1, OXA1L, CLPTM1L, SNX11, UIMC1, DCDC2B, LY96, SHKBP1, TCIRG1, PEX11B, PPIG, POLG, CLPX, ACBD6, PARP4, CCDC59, KCTD18, CLCC1, AAAS, TM7SF2, SNAPC4, MID1, SLC35B1, SLC22A15, JDP2, VPS16, UBE2V1, PSMA7, CCHCR1, NFKBIL1, MSL1, AUP1, UBB, RNF34, GOLT1B, HTATIP2, NSMAF, PSMD13, GON7, GRINA, OFD1, TBC1D8, OGFOD2, RTEL1, INSL3, RRAGC, SSR3, LRIF1, HERPUD2, DMKN, OSGEPL1, XRCC1, VAMP5, TRMT6, CDC123, ZDHHC4, MCUB, SAFB, PAFAH2, RSRP1, LARS1, MUTYH, HOPX, HSD11B1, SPON1, POLE3, PSMB3, CYREN, TPD52, TNNI3, IGBP1, GPNMB, RPL13A, NSMCE4A, PRR7, RPS27L, CLDN5, CXCL13, GNPDA1, TM9SF1, FABP4, DPM1, SNRPC, PSEN2, BLOC1S2, CCNI, RHOV, GORASP2, SF3B5, TIMM44, PISD, GPN2, HP1BP3, LRRC47, RPAP2, SOX18, FBXL6, TOMM40, MLANA, UCKL1, COX11, RBMX2, GNB2, UBE2K, PNN, TUSC1, ARL6IP4, TMEM243, STARD7, HNRNPLL, DQX1, WHR1, GNAQ, DDX52, SZT2, KLHL5, SERTAD3, DBR1, VHL, PTRHD1, PEX12, NMB, PSMB1, SYF2, EIF3F, GBA1, ARGLU1, KYAT3, ZNHIT3, PGAM1, ILF2, TMEM128, FOXC1, GZMM, ACADL, NRDE2, GPN3, RNF167, SUMO3, RXRB, POLD4, SCAMP3, MED4, MTX2, TRNT1, LUC7L, NOD2, KLHDC1, MUC4, SYS1, BRMS1, NUP214, CABLES2, PPT2, BET1L, ARF1, PSMB2, TAF1D, PHKG2, MSANTD3, LDAF1, ASS1, ABRAXAS2, TMBIM6, MRPS23, KIN, TSPOAP1, RABGGTB, RBM48, NUPR2, TMED2, KCTD5, TRAPPC6A, PMAIP1, TMBIM4, CCNT1, CDHR4, UFSP1, ZFC3H1, SMNDC1, NEU1

Column: Data_Sheet_1.XLSX-Sheet_2-Unnamed_11
Caption: for cochlear transcriptomes across 27 samples from the above three types of SNHL models (**Supplementary Table 1**)  Click here for additional data file
Genes (195): PRDX5, NCKAP5, MTM1, PPP2CA, WDFY2, TM6SF1, NFYB, CRNKL1, SNRPF, YWHAZ, MSMP, RNF138, SLAIN2, ARL6IP1, CPSF2, SERP1, AP1G1, ANP32A, TM9SF3, TMEM38B, TBC1D14, WTAP, RSPRY1, GNG10, SCAMP2, PAN3, HPRT1, CEP43, PDK3, VPS26A, PDE12, COPS7B, MARCKS, RNF130, CAPRIN1, SMPDL3A, COMMD8, ATP2C1, TAF1B, TMEM168, ABCD2, GDPD3, DERL3, UCHL5, KBTBD7, USP14, RSL24D1, LHFPL2, ENTPD5, RABIF, RSBN1L, UTP18, APMAP, CAPZA2, KRCC1, CLN3, SEPTIN7, MBOAT7, YME1L1, SMU1, GGA3, AKIRIN1, FUCA2, WDR3, SMC3, CELF1, BZW1, PPP2R3C, GRIPAP1, ALDH1B1, TTC13, TAX1BP1, TRAM1, ADAT2, ATG5, TDP2, RAP2C, CYSLTR1, DACH1, RUMY1, GCA, MZT1, SRSF1, BTG1, CDC42SE2, KDELR2, C1GALT1C1, SRSF2, DR1, ZMPSTE24, ALAS1, ETAA1, SAP30, RBM34, TMEM216, SEC23IP, KCNJ2, FGL2, SMAP2, AP3S1, SH2D5, DPAGT1, UTP6, THUMPD1, PHF6, TMEM219, KPNA3, ARMC10, PPM1D, LNPK, SLC35H1, IMPA2, BIRC6, DPY30, SCP2, SMARCA5, CMPK1, MED20, COMMD7, ANAPC10, ALDH9A1, MFSD1, EXOC2, OGFRL1, IRF2BP2, ASB7, GATM, CANX, HNRNPUL2, FOXRED1, UBE2A, EXOSC3, FBXL14, CMTR2, CBX3, NSUN3, IMPA1, METTL14, SLC26A8, HPS3, SSB, DOCK10, SNX18, SNRNP48, ADSS2, OSTF1, ATP10A, PPP3R1, NAA50, MRPS30, SYPL1, TMEM165, CELF2, SEM1, LRMDA, SLF1, TTC32, MED21, MGAT2, DSTN, TM7SF3, ADTRP, HSPD1, RASSF4, BRCC3, TMEM229B, DNAJA1, CCT8, AAGAB, GLT1D1, NUCKS1, SLC68A1, ELMO2, TFAM, ACTR2, ZCCHC9, UGCG, ZBTB6, CMTM6, MTPN, VAPA, LYPLA1, LSM14A, JRKL, MRPL32, PROM1, RAN, COPB1, NTNG2, EMB, NUCLEOLIN, STRAP, COPG2, KATNBL1, NIPA2

Column: Data_Sheet_1.XLSX-Sheet_2-Unnamed_12
Caption: for cochlear transcriptomes across 27 samples from the above three types of SNHL models (**Supplementary Table 1**)  Click here for additional data file
Genes (454): PES1, KLF3, BMAL1, ETF1, MAP3K3, SFMBT1, KAT7, RBM5, BRAT1, PPP2CB, HMGA1, CELSR1, PPP1R7, EXT2, STAT3, ARID5A, PXK, ANKS1A, FTSJ3, CWC22, ICAM1, MMP3, TBC1D15, BCLAF1, CBLB, TNFRSF1A, PDCD6IP, ZC3H12A, RNF111, ADAP2, LYSET, SAT1, PIP5K1A, CNOT3, IRAK1, CFLAR, PECAM1, ARIH2, MYBBP1A, NAT10, MAP3K14, SLX4, NUP88, GAK, ACTR5, SETD1B, DHX8, RNF4, ATXN2L, BTG2, KLF10, UBAP1, WASF2, LRRC32, LSG1, DDI2, YKT6, TATDN2, LAYN, NUP93, POM121, TBC1D20, MKLN1, FNIP1, AMPD3, SP4, NIPBL, FNBP4, CDK12, MAPK6, UTP4, IL6R, FILIP1L, GATAD2A, MON1B, IFNLR1, B4GALT5, DUSP10, FBN1, HAVCR2, RNF19B, RESF1, UVRAG, ATXN7, TMA16, PHKA2, SETDB1, CCAR1, MCFD2, SHOC2, NKAPD1, CAST, ERBIN, DPP9, BRPF1, PELP1, ARHGAP26, GCNT2, TUT1, IL36R, CHFR, TAB2, CCL2, NDST2, EIF4B, NGDN, RAB3GAP2, TOP2B, ZBTB34, EIF4E, SBNO2, ZDHHC20, SH2D3C, TAF2, ODC1, RRP12, PRKAG1, CEBPD, THAP6, AFF1, RNF216, FRMD4B, TCEANC2, PSME3IP1, FOSL2, LONRF3, DOT1L, MTCP1, RNF40, MAK16, VMP1, NHLRC3, CAPN5, HACD2, KLF7, SMIM15, THRAP3, RBM15, SLC30A1, CHMP2A, RBM15B, MSS51, LDLRAP1, PWP2, AOC2, PHF7, IER5, HMGCL, NRAS, MMP13, CHERP, SOCS3, TNFAIP3, RARA, GNL3, CHMP4B, SRRM1, IFRD1, GABPB1, UPP1, DUSP4, LPAR2, MLXIP, PLK3, BNIP2, CCL7, NSD3, LAMP2, FIP1L1, PRPS1, PTPN12, ATOSB, ELL2, DCP1A, THSD4, ERCC8, EPC1, THBS1, GAB2, TRIOBP, VSIG10L, RNF44, FNDC1, RGS1, CRYBG1, EIF4H, SPRTN, TSR1, RAB31, MAP4K5, GNA13, METAP1, PCSK7, CSNK2A2, CCDC97, SMC5, SSH2, TOX4, SRSF11, ERAP1, CD28, IER2, PROS1, FLT4, SEC23B, UBE2G2, MED26, PCNX3, NFRKB, WASHC5, RNF115, ARHGAP33, LAP3, TNFSF9, RND1, EIF2B1, GADD45A, AZI2, MOSPD1, SERPINB8, PITRM1, CTPS1, H6PD, MAP3K8, TFPI2, HYOU1, CPSF7, RNF38, SP2, ESD, PAXIP1, GRAMD2B, SDCBP2, HIPK1, MAFB, RANBP9, LIMD1, SEC24C, TMED5, FNDC3A, MTA3, NFIL3, ENTPD1, SLC43A2, REV3L, DNAJC25, ARF6, ZFP36, SRF, TOR1AIP1, ERN1, RNF125, CTSB, RRP1B, SPTY2D1, FAM120A, TRAF6, BCL3, PDE10A, UBAP2L, MVP, LZIC, CXCL16, MAP2K3, IFITM1, NAB1, SLC60A1, EAF1, CSTB, SGPL1, STING1, RAB7B, POLR3C, MINDY1, ADAMTS9, TRAF7, GNS, CDYL2, DNTTIP2, PRICKLE3, DYRK1A, CCDC86, MTF1, KANSL2, SRP72, PSRC1, KLF4, UBE2Q1, ZMYND15, KCNF1, GCFC2, ZBTB42, BTBD17, TBK1, ANXA2, MAP1S, SPTLC2, NCSTN, GOLGA5, DHX38, PPP4R3A, LSM11, HCFC1, RFX5, DENND3, YY1, EP300, ABHD15, MAML1, SMN1, FGF7, SIN3B, ACSL4, IL12RB1, IL4R, IWS1, RHBDF2, ZDHHC18, CTDP1, GMEB1, IRAK2, GIMAP5, ARRDC4, PRR14L, FAS, PPP6R3, PYROXD1, CRAMP1, GXYLT1, TOR2A, SMG5, TGFBI, MS4A4A, EIF6, RAB35, IRAK3, PXN, GET4, MAT2A, SH3BP5, MIDEAS, RBM7, CAPG, MTDH, RLF, PPP4R1, VPS26B, HMGXB4, DCAF15, OSER1, ERGIC2, TMED10, DNAJB13, LY6S, PTGER1, PGS1, AKT1, STAT6, BLTP3B, ITGA5, PPIL4, TOP3A, UBE2D3, WBP11, PTPN2, PDE8A, ACOT9, SLC39A1, USP3, ANXA11, TOP3B, GCLC, TBC1D23, PDCD11, PSEN1, KLF6, BAZ2A, XBP1, SIRT1, IRF2, MSR1, EED, SAV1, PRPF38B, N4BP1, ZNFX1, RGS2, TNIP2, SLC2A9, SH2B2, BRD8, NUAK2, TET2, MAN2A1, INO80, CABIN1, L3MBTL2, ABI1, BRD3, BACH1, ELF2, TRMT44, DDX54, NKIRAS2, TAF9, ARFGAP2, PRKX, ZC3H4, RBMS1, SLC39A8, RNPS1, TOPORS, PLSCR1, NPAS2, RELB, HECTD1, CHIC2, LITAF, ARHGAP1, MED13L, TRIP12, MAPK7, EFHD2, NEK6, GRAMD4, EZR, TUBB6, NCOR1, CCDC82, TNIP1, PACS1, MOCS1, PLIN2, STAT5B, NFKBIZ, JUNB, TDRD7, ARF4, BCOR, MED1, AP4E1, CHD7, KDM3B, ANAPC7, B3GNT3, METTL6, GMEB2, REG3G, CMIP, BIRC3, MAFK, LARP4B, GNG12, ETV6

Column: Data_Sheet_1.XLSX-Sheet_2-Unnamed_13
Caption: for cochlear transcriptomes across 27 samples from the above three types of SNHL models (**Supplementary Table 1**)  Click here for additional data file
Genes (258): SLC37A3, KASH5, ANXA6, ADAMTS6, THRSP, DOCK4, NPNT, EVA1B, BIN1, EBF4, CACNA2D1, SEMA5A, GJB1, ANO1, SMTN, PLOD2, DLX6, KDELR3, MPP2, UBE2E2, DNAJA4, PRRX2, FZD5, LRP4, DPYSL3, COL8A1, PRKD1, MAG, UXS1, SLC27A2, THOC1, MRPS11, MBOAT2, ZCCHC7, ANGPTL1, PRMT8, NATD1, PXDN, CPLX2, PRDM11, CCDC170, ADAMTS2, NAV3, GRB10, TOX, TUBB2B, TPD52L2, LSS, OLFML2A, CCDC3, DDX1, GABRP, TEK, PLPP2, IGSF10, PAQR5, SGCD, GPC3, MEPE, DYNC2H1, IGSF5, PRSS12, GGCT, PMPCA, BMP6, MKX, ARHGEF28, EMCN, FGFR2, MYO1D, COLEC12, N4BP3, SRFBP1, AKAP9, ENTPD3, MYO19, COL14A1, CDH10, GPC1, SQLE, DESI1, NIPAL1, PLA2G5, LHFPL6, UBA1, TAGLN, ADAMTS7, PRR18, SUSD5, ZSCAN20, PKNOX2, NGEF, NDRG1, ACO1, SPX, ASCL3, CACHD1, PPM1E, RGS12, THRB, ABI3BP, MYH11, CCDC194, INMT, BMP8A, DUSP7, TMEM117, EPB41L4B, GNB4, SNTB1, KRT7, GIGYF2, TTC28, TIMM17A, BPIFA1, FZD8, TMIE, PIK3R1, RASL11B, MEX3A, CSRP2, S1PR3, ADGRD1, IGSF3, ANXA5, P3H1, BTC, RNF121, BMPR1B, LDLR, RGS5, UNC5B, ERC1, SH3D19, CCDC112, CD63, DDR2, PTGIS, ANK1, ELP5, DCN, SNED1, AGTPBP1, PWWP2B, MME, NRP1, OLFML3, ANKRD6, TMEM88, DNAJB2, RTN4RL1, CYP51A1, ACTA2, PCDH18, ITGA7, PPP1R16B, WNT5B, PDZD9, FARP2, SLC6A9, MYO1B, NDNF, EIF2B4, ERCC1, PTPRZ1, PLPP3, SEMA3D, RAI14, SULF1, LTBP1, CPED1, MSMO1, EPHB2, MEX3B, PATJ, PMVK, DLX3, LTBP4, SLC29A1, PTPRD, LRATD1, RNF150, RRP7A, WDR4, CALML3, ACSF2, HSPG2, HSPA13, GXYLT2, RHBDL2, CHAD, DPY19L3, SENP6, LMO7, CDH6, B3GNT7, HHIP, TNXB, MOXD1, CLTRN, NPRL3, ATXN1, RASGRP3, ABCC9, GIPC2, TLCD4, PTGES2, RCE1, IDI1, FDFT1, ELOVL6, MUC16, SSX2IP, ZC3H14, ZBTB7C, EPB41L2, LDLRAD4, PRRX1, NFATC2, MPPED2, HMGCS1, SLC25A53, BLOC1S5, ARFIP2, MFHAS1, CLK4, KCNJ8, AIG1, SLC22A23, SORCS1, PPP1R9A, TNMD, CSPG4, SLIT2, CD276, CCL11, PPM1L, PPEF1, ADAMTSL2, CDKL5, PGF, SLC38A11, TRIM47, ACTG2, HSPA4L, TSC22D1, SULT1A1, GALNT5, RANBP17, DAPK3, SEPTIN8, PPFIA2, INTU, EPHA3, RNASE1, MAS1, USP34, LCAT

Column: Data_Sheet_1.XLSX-Sheet_2-Unnamed_14
Caption: for cochlear transcriptomes across 27 samples from the above three types of SNHL models (**Supplementary Table 1**)  Click here for additional data file
Genes (400): AGBL2, ZFP3, KDM4B, CYTH3, TTC23, WSCD2, STXBP4, ZMYM3, LRSAM1, PNPLA3, KATNB1, PRICKLE4, SSH1, CLIC3, SNUPN, AGBL5, CDH23, SAYSD1, ZIC3, EXD2, NUDT12, YLPM1, MBTPS1, ZFP14, FADS1, STOML1, ZNF418, IFT81, XYLT2, LMLN, SLC35A1, RAB40B, DYRK1B, CYS1, FAM161B, USP35, IQCE, GID4, PTPN13, THNSL2, PLA2G2E, SCRIB, RAB30, ISYNA1, ZMYM6, MAGED2, MELTF, CPTP, TTC12, RTL6, GLI1, NPHP1, E2F6, TTC5, METRN, PIK3R2, PPP5C, ZC3H13, TMEM161A, GDF11, GPS1, PPP1R26, SMARCA1, ASL, ARSA, COL4A5, ANXA8, CFAP97, EPHA7, HMCN1, MPV17, CD248, DMD, SSPN, ZIC4, SMIM10L2A, GLRA3, OLFML1, RNF32, TMEM255B, CBARP, FAM171A1, CAPN6, DYNC2LI1, SPRN, TMEM185A, CILP, TMEM201, PDP2, PIR, CRTC1, GNPNAT1, NMRK1, CD99L2, DCAKD, ENDOV, CAP2, OSBPL5, DAND5, CLIC5, PGM5, HARS2, JAM2, NFIC, SIRT2, DNAAF19, PKP2, PWWP3B, USP13, PLXNB3, MPI, TAF1A, IFT88, EFCC1, ABLIM1, LMNTD2, FHIP1A, TLCD3A, SYNC, OSR2, THBS3, DVL2, FAM13A, RBBP9, ADH7, CYBRD1, WNT2B, EBF2, HARBI1, ARL16, TMEM129, SRR, RUNX1T1, DNAJA3, ITFG2, P3H4, PRTG, POPDC1, MACO1, IL33, COL26A1, COL9A1, PAK4, TEAD2, SEMA6C, SLAIN1, ATOSA, GLO1, COQ5, TMEM109, MN1, RARG, MYZAP, UGGT2, CNMD, RFNG, EHF, TMED1, RGL3, PDE4DIP, ADAMTS10, METTL26, UBQLN4, SPEG, KIF13B, ODAD3, WNT16, SYAP1, OPN3, PEAR1, CHD3, TAB1, AKT2, FBXO10, PIGH, TSPAN4, ZDHHC8, PAPSS1, CNTNAP4, PRR12, GBGT1, IFT54, GIPC3, RNF5, TFCP2, RAI1, EVPL, ZNF250, TRIL, FGFRL1, BTD, PAX9, CERS4, EPHB6, ASB13, TLN2, LMOD1, ARHGEF40, ZIC1, PEX19, LNX1, DHDH, NT5C3B, ANGPTL2, SMIM22, WDTC1, PADI2, NKD1, LRIG1, NMNAT1, TCTN2, BHLHE41, METTL22, CC2D1A, FHAD1, ANKS3, PYGB, ULK4, COPS7A, NPHP4, NEK4, NTF4, PRELP, GRAMD1C, CTNNB1, ALDH3A1, CAVIN3, DNAJC28, GRTP1, EXOC7, ACY3, SMTNL2, GDNF, PLCB3, WDR31, SLC16A4, IDUA, CFAP52, CSPG5, CCDC137, CATIP, TSPAN15, TRIM17, SLC26A11, RAB36, IGDCC4, RECK, ELL3, POFUT3, HTR1B, RFLNA, B4GALT4, WDR35, SNAPC2, CC2D2A, NPY1R, ASRGL1, PDE4A, WSCD1, POMGNT1, PROM2, HDHD2, SLC25A19, GTF2I, MAMSTR, MR1, MRC2, CCDC159, SPATS2L, PLA2G4B, ZSCAN18, FKBP9, PER3, CCDC102A, ABCD4, TGFB3, ZHX2, INTS1, EFNB1, GATC, FBXL19, SERTAD4, GPX7, HGD, HEATR5B, RABGGTA, HEXD, COA7, IFT56, ABHD14A, CACNA1G, LRRC3, SHF, PPIP5K1, NIPAL2, CBX8, DGKQ, SNCAIP, WDR19, EPHB4, TCHP, MCCC1, MDFI, SCARA3, PGAP6, SZRD1, OGG1, SLC16A2, JRK, ZNF260, CAND2, CILP2, FAM227A, OXNAD1, IMPACT, ZNF235, AOC3, AARS2, NEURL4, FBF1, BBS5, WNT6, LTBP3, QSOX2, MEAK7, DEGS2, SIRT5, KANSL1L, EMP2, ZKSCAN4, ZSWIM9, CXXC1, FSCN1, TNK2, ZC2HC1C, PLCXD1, FAM120B, FADS3, NALF2, THAP7, SCML4, FDX2, IFT122, KATNAL2, FADS2, CLUH, TBC1D4, ENPP2, CYP4B1, NOTCH3, NAA35, ADCK2, B9D1, STARD8, DUSP18, IGHMBP2, ZSCAN2, TNFSF12, KIF7, AGL, OBSL1, POMGNT2, TRIM46, RFXANK, ALDH7A1, WNT5A, DALRD3, TRIM68, IFT46, FOXO4, PSKH1, CD151, RING1, OMD, DAAM2, PPP1R16A, TMEM237, TNFRSF19, COPS2, ALS2CL, SLC35G1, HFE, WDR13, KANK2, BOD1L1, LLGL1, DDIT4L, KCNJ16, PCED1A, SLC8A2, TANGO2, UNC13B, STX1A, KHDRBS3, MALL, DIABLO, NOXO1, DNAAF4, TRIM7, MRGPRE

Column: Data_Sheet_1.XLSX-Sheet_2-Unnamed_15
Caption: for cochlear transcriptomes across 27 samples from the above three types of SNHL models (**Supplementary Table 1**)  Click here for additional data file
Genes (394): CAMKMT, VKORC1, SCML2, PLTP, PDE8B, CCDC80, DCLK1, ATP2C2, NSDHL, FHIT, ITGA9, RNLS, ABCG2, AS3MT, TANGO6, PCDH15, ENPEP, IMMP1L, EML6, FMOD, LONP2, ITM2A, CLEC14A, AVEN, PHKB, CLEC11A, RCOR2, HSPH1, SERPIND1, SLC13A3, PRDM6, NFYC, MLIP, SATB2, LIFR, GJA1, INSC, BCAS3, SRPK3, PTPRT, PIEZO2, MICOS10, BCL2, VTN, CHST10, SSTR4, GNB1L, CTNNA3, ZCWPW1, ANAPC11, MEGF6, LMF1, TATDN1, GPC5, ISCA2, PTGER3, UROD, QPRT, COL3A1, MYL4, MAPKAP1, GPR34, CADPS2, HPGD, SLC25A40, PGAP1, DKK1, ITGB5, CACNA2D4, OXCT1, SLC26A2, SULT2B1, MRPS21, MRPS25, EFEMP1, RELN, LAMA3, GFRA2, LEF1, GATB, B3GLCT, NANP, ATG10, RGS3, DLX5, SLC36A2, COMP, CCDC91, SERPINH1, SH3RF3, PIGK, LRBA, ITGBL1, BGN, CCDC24, HPCA, NAALAD2, FER, PTPRM, MAMDC2, EGFL8, PRKCB, LIPC, NLGN1, AK5, EPS15L1, BMP3, BFSP1, PRDX2, SRBD1, CDH13, METTL8, ELP2, OSR1, CPXM1, CCDC92B, FBLN7, CCDC171, GDF10, MEGF11, KCNMB4, PEMT, STAC, SMOC2, GRIA1, RFESD, SLC22A6, EGFLAM, MRPS27, PDGFRL, SYT9, DTD1, C1QTNF2, GABARAPL2, MIPEP, TMEFF2, CYP7B1, SLC19A1, SMPD3, ECM2, CARMIL2, ANTXR1, CDH11, LRRC17, SP7, TSPAN18, SLC18A1, ANKRD54, RASGRF2, LUM, SLC47A1, COL1A2, ANKRD35, ADCY5, GALNT18, SPATA24, PDGFC, AGMO, COL24A1, ARFGAP1, TTLL5, NME7, SLC6A13, PDE1A, AURKAIP1, RSPO3, ISLR, MEF2C, UBE2H, KCTD3, PRKG1, ANKRD37, ST6GALNAC3, RHOBTB1, ZDHHC15, NAALADL2, HDAC9, ALAS2, STARD9, FOXP2, AFG3L2, COL13A1, SAMD12, COL25A1, EDA, CMBL, ARMC9, AQP5, SORCS2, FOCAD, EPHB1, ACP1, ADAM12, PODN, MLLT3, MSH3, IGSF8, CRPPA, LRP2, KCNE1, PCSK6, SLIT3, IFITM5, CADM1, NNAT, PADI1, ARFGAP3, MATN4, SLC24A3, PEPD, DTX1, DAPK2, DNHD1, PTH1R, SDK1, IGFBP5, CRISPLD1, NT5DC2, ATP1B2, SKIC3, KCTD12, B4GALT2, ILKAP, MCM9, SLC16A12, CERCAM, BCORL1, FARSB, PDGFD, PLA2R1, CMSS1, SETD3, HAGH, PENK, PARD6G, CPZ, SOST, RNF182, IGF1, WDPCP, STK3, FGF14, PCOLCE, FAT3, GPCPD1, STX18, VPS8, CALN1, CRABP2, MFAP2, DOP1B, SLC22A8, COL5A2, POSTN, MICU1, CCN4, EEF1D, VWC2, COL11A1, COL23A1, TUSC3, HEPH, GBE1, CFAP161, TEN1, SLC30A10, HAUS7, SHISA3, CHCHD3, ABTB3, COL11A2, PIP5K1B, FBXO9, B3GNT9, AFG1L, GNG8, CNTN4, TBC1D32, BOLA3, RCN3, EDF1, PRICKLE1, KLK6, ASGR1, CLDN10, UBE2R2, PRSS35, LPP, KLHL4, CPQ, TECTB, SRPX2, ALCAM, CST3, COL1A1, NEGR1, SIDT1, ATP13A5, SLC25A26, BMP5, SELENOM, PARD3B, ARPP21, GEMIN7, GPC6, CMC2, COL22A1, PRR5, DGKB, PAM, TASP1, LRRC23, CDKL1, CHCHD6, PFDN5, MFAP5, LMNTD1, COL2A1, ASPN, TMEM119, DNASE1L2, SLC2A13, RPGR, MYOC, GUCY1A1, TRIQK, SH3YL1, LAMA2, STEAP3, RUFY4, SRPX, FAP, BMPER, LGALS1, MICOS13, PET100, ALG14, THBD, ITPR2, KCNAB1, PANX3, MACROD1, ADAMTSL3, SUGCT, HS6ST2, VPS35L, FHL2, COQ4, TG, KIF16B, LYPD2, VTI1A, ENPP6, PHEX, DOCK1, CCNDBP1, COL15A1, SYT5, ASCC1, SLC6A12, DPYD, EMID1, PPIC, MRPL54, TTC27, IGSF1, SLC22A2, ACAN, METRNL, RGS4, FBLN2, NKX3-2, NINJ2, HHAT, FANCC, LYRM4, KCNT2, CLSTN2, CLEC1A, SERPINF1, RPS6KC1, SDHAF2, MTTP, ENOX2, PRRG1, SLC22A4, LUZP2, SERPINA9, MFAP4, CCSER1, RMDN2, FAM114A1, TMEM45B, BGLAP

Column: Data_Sheet_1.XLSX-Sheet_2-Unnamed_16
Caption: for cochlear transcriptomes across 27 samples from the above three types of SNHL models (**Supplementary Table 1**)  Click here for additional data file
Genes (615): POP5, COQ3, SURF2, MAOB, TMEM70, HDAC3, EMC10, FBXO36, TMEM44, MINAR2, NDUFB6, MPC1, PLPP6, METTL25B, MAF, CYP46A1, RNF128, FBP2, IZUMO4, PHETA1, CSRP1, KEAP1, GSTT2, MCOLN3, TSPAN12, NSMCE3, UPF3B, FAHD2A, TBCB, DIPK1C, TIMM8B, ECSIT, TMEM37, TBC1D7, CTDSP1, MITF, SDR42E1, PCSK4, SEC62, PLA2G7, BBS2, TMEM53, IFT43, DKK3, BRF2, MAPK15, MRAP2, P3H3, VMA12, TCF7L2, LTC4S, PPP1R37, SLC44A2, SLC12A9, TCN2, KCNK4, MARCHF2, FAM234A, ETNPPL, TMEM126A, SLC33A2, ATP5F1C, FAM43A, LCMT2, SLC35F2, ETFRF1, DCLK3, UBALD1, LARS2, FLYWCH2, USP21, SDF2, BSCL2, COMMD3, GPR162, SLC61A1, PEF1, PCMTD2, SIX2, SCARF2, MTMR11, SIAH2, ATP6V1C2, ALDH4A1, PTGES3L, MMP11, NKX6-1, UQCR10, FAM161A, ZMYND12, HTR2C, MINDY4, PLCD4, IFT57, CYB5D2, ALKBH6, TSEN15, BCKDHB, ENTPD2, PANK4, DUSP28, C1QTNF4, CFAP298, L1TD1, SCNM1, FBLN1, SLC4A11, CEP131, NQO1, TMEM42, ZSCAN26, DLG3, KCNA10, RTL8A, RAB17, PPCS, LETM2, MIB2, FAM3A, THAP3, PID1, SLC22A17, MMAA, RAD9B, CLDN11, ECHS1, OPLAH, A4GALT, CCDC181, CBR1, MXI1, EMX2, MOB2, ALKBH7, TMEM191C, PXMP2, NIPSNAP2, HADH, TPRKB, INAVA, SNAPIN, CCDC28A, RAI2, ARHGEF25, CCDC28B, CXXC5, SDHB, SWSAP1, FAM174A, PPP1R1B, TIMM29, ENHO, PRMT5, PEX16, RRAGA, TMED4, C2CD4D, ACOT11, POU3F3, NDUFS2, NDUFA10, NUDT9, BDH2, CUL9, RTN2, RAB1A, KDSR, LRATD2, MANBAL, SETD4, HLF, GSTT1, SLC50A1, PROB1, BIK, TYR, CCDC17, SDHC, MON1A, RRAGD, MOB3B, SMARCA2, FAT2, NAXD, LHFPL5, ANKRD42, FAM53A, B3GAT3, ZIC5, PEX2, PDXDC1, FAM120AOS, CSTF2T, NDUFA6, NLGN2, PGM1, GSTP1, TSPAN10, TMEM132A, LHFPL1, FUOM, PIK3R4, TCTA, TSPYL1, BHMT2, TLE5, ELAC1, RPP25L, SIX5, NUDT2, SARAF, INSL6, LSM14B, ROMO1, CFAP119, NRN1L, WDR27, TMEM205, RAB28, CFAP210, VPS13D, INAFM1, ISCU, EXOSC4, AP3M2, LENEP, NDUFS3, CD81, FAM241B, SPTLC3, GSTM1, TSEN34, TTLL3, RASSF6, EPHX1, SLC6A7, NPFF, RNF215, ADH1A, C1QTNF5, SHLD1, B3GALNT1, TBX1, RTL8B, POLR3GL, HSD17B14, SMUG1, COQ9, ADAM15, DECR2, PFDN1, ANXA9, ATP13A2, SREBF1, CCDC30, RFXAP, NAPRT, PCCB, DDAH2, MORF4L1, EVC2, PPP4R4, HIC1, SLC2A8, STUB1, CRELD1, WNT9A, KLC4, SMIM12, U2AF1L4, NOTUM, BHMT, CISD1, BCAT2, ATRAID, CCDC9, NT5M, DNAJC30, IL10RB, CFAP36, CHCHD7, SLC18B1, RABAC1, EGF, SHPK, SPAAR, CTF1, PGRMC1, AAMP, ALDOA, CWF19L2, SCX, TBX18, POLL, ADRA1B, ROGDI, TRPT1, HTATSF1, TESK2, IGSF11, AIF1L, TFPT, NDUFV1, TSNAX, ACTR8, SF3B2, METTL21A, GJB6, MRPS33, CSAD, H1-10, HOXA2, FOLH1, LRRC51, MEAF6, KAT5, NFS1, FAM174B, F8A1, ATP5MJ, SMAD6, CRIP3, GJB2, XYLB, RDH14, TCEA3, TERF2IP, MVB12A, SNX32, ESF1, MIEN1, SMIM19, FGFBP3, TTLL6, EAPP, MBLAC2, NIT1, PCGF1, SLC2A12, CCDC107, PRMT2, IRAK1BP1, PKP1, RASSF10, SUDS3, GRXCR1, CLPTM1, PEX6, TMTC4, DOLK, EBF3, MOCS2, VEPH1, DAPL1, DIS3L, DNAL4, PDCD7, TLE4, SIRT4, MTCH1, RILP, SOX17, RFT1, TMEM106C, ALDH6A1, RLBP1, CERS2, GGACT, TTC38, CPT1C, CAB39L, CIBAR1, HSD17B11, NR2C1, ATAT1, CENATAC, DDRGK1, VPS18, CTDSPL, HADHB, SPNS1, SPAG4, GPR37, MDK, UQCRFS1, RBM4B, NDUFC2, PPP1R1A, FKBP7, EIF2B5, MRPL45, NAT9, KSR1, EMC6, SKP1, SLC46A1, TADA2A, SOX2, ING4, STARD3NL, ATP6V0C, MARCKSL1, CEBPZOS, PKM, CANT1, FUCA1, BCKDHA, HSPBP1, MANSC1, RETREG2, EPHX2, NUDT4, GCC2, AARD, TCAIM, MPV17L, ABCD3, VEGFB, ID4, KLHDC7B, RBM11, ETNK2, HYI, MAGEH1, TSPAN13, PIP4P1, TRPM4, NXPH4, GSTK1, CISD3, TMEM59, DELE1, MRPS6, FAH, GAS1, ACTN1, RPRM, PCYT2, RAD1, AAMDC, ZBTB8A, TK2, ATP6V0D1, CFAP20, TRMU, FAM193B, GDF6, CFAP299, HPSE, KCNE2, ANKZF1, NDUFB10, PAQR6, TSPAN31, CDK5, TM2D2, KYAT1, CCDC160, SMOC1, NBL1, RAB5B, VMAC, DMAC2L, UPF3A, OSBPL7, TUBG1, SAT2, MED9, GATD3, KCNJ10, ABCB8, SEC22B, RAPGEF3, CYP2U1, WDR6, TMEM79, ASB8, NEIL2, BLOC1S3, COL8A2, TPD52L1, COPS6, SLC25A4, AP5S1, PTER, ERI3, TUBGCP6, TMEM221, COG1, SLC27A3, GCDH, CREB3L4, COG8, HSPB2, PANK1, H2BC21, TACR3, DCAF12L1, CASP6, COXFA4, YIPF3, EVC, TMEM144, BORCS5, FADS6, WBP1, H4C8, GET3, ZER1, NR2F2, ST6GALNAC2, ECHDC3, FAM187B, MRPL11, LPO, FIBP, DMPK, MARVELD1, FAM181B, MRPL9, TPGS1, THTPA, OCIAD2, CAMK1G, BEX3, EFHC1, AASS, GRHPR, PATZ1, RHBDD3, CNOT10, SNW1, LTK, ARL2, IL17RE, RHPN1, NLK, EID2B, ARL6, EFNA2, SNTA1, SDHAF1, YBEY, IRF2BP1, PROCA1, WNK4, SUPT7L, IFT172, MAPK3, SDHAF4, PRDX6, NDE1, SLC45A2, SLC67A1, RSPH9, CHPT1, SMPD2, TMEM141, MRNIP, GALM, RPAP3, RHEBL1, DNAJC4, HSBP1, H4C11, ACAD8, COX14, ATP6V1D, ERCC2, AKAP8L, COMMD6, DRAP1, NR1H4, MNAT1, SLC5A3, GPX8, DGCR6, SMPX, MLPH, F2R, ADAM33, BRAP, BORCS7, TRAPPC3, MSX1, CRACR2B, COL5A3, IFT74, UBL7, BACE2, ATP5F1A, SAP30L, ACADSB, MRPL27, MOCS3, FDX1, SLC5A5, SAXO6, MDH2, VPS37D, SKIDA1, COX6A1, ECI1, LRRC57, KLHDC7A, TMPRSS6, UPF2, ABT1, NHERF2, KCTD2, ZIC2, ZNF750, MTHFD2L, DDT, CBR4

Column: Data_Sheet_1.XLSX-Sheet_2-Unnamed_17
Caption: for cochlear transcriptomes across 27 samples from the above three types of SNHL models (**Supplementary Table 1**)  Click here for additional data file
Genes (131): SLC15A4, GBP3, TAPBPL, BST2, PARP14, SKIC2, ZBP1, TLR3, CTSO, RIBC1, TOR3A, SYTL1, IFIH1, PNPT1, TMEM138, OASL, MITD1, IRF7, TAPBP, IFI44, CD274, BRF1, P2RX7, CIZ1, RNF213, KLHL36, HERC6, CMTR1, C3AR1, ACVRL1, TRIM21, PARP10, RIGI, CXCL10, TMEM140, PSMA1, XAF1, GBP7, ELK3, MOV10, DDX60, ALG12, RTP4, STAT1, MX1, CCR5, DCLRE1A, DTX3L, IFIT2, TBL1XR1, SHISA5, ADAR, RBM28, TRIM25, TEDC2, DAXX, MX2, TARS2, PPIL2, SMG8, IRF9, GBP4, PARP11, LY6E, CDKN2B, VILL, IFI35, ZCCHC2, TREX1, NAMPT, PRDM9, DDX56, AMPD2, VPS36, NUP42, GBP2, SLC31A2, OXSM, TNFSF10, ANKRA2, MRPL57, HELZ2, NMI, PARP9, ZUP1, ISG15, IRGM, IFIT1, EIF2AK2, USP18, TRDMT1, STAT2, TOR1AIP2, COX18, KRT80, IFIT3, BLOC1S6, HAP1, SNX12, OGFR, DDX20, TLE6, MLKL, ATF6B, EXOSC10, ING5, UTP11, SOAT1, PML, PARP12, DNAH11, GBP6, PLRG1, TOR1B, ERCC3, CTBS, FLOT1, CMPK2, APOF, LGALS3BP, C4B, HNRNPR, TAP2, IL18BP, PSME2, SNX1, IFITM3, P2RX4, GBP5, DHX58, TMEM253

Column: Data_Sheet_1.XLSX-Sheet_2-Unnamed_18
Caption: for cochlear transcriptomes across 27 samples from the above three types of SNHL models (**Supplementary Table 1**)  Click here for additional data file
Genes (284): TMX4, ZBTB33, ECPAS, ARAP2, FGD4, PALS1, KRAS, SLC38A6, WAC, OSBPL3, CHAMP1, ULK3, TMEM163, ZDHHC21, EEIG2, HSD17B7, FAM91A1, HELZ, GAS2L3, RLIM, PTEN, USP31, MIMS1, TRAPPC11, ALS2, ABCC5, STRN, UTP14C, HIF1A, MARF1, SLC12A6, MGAT5, APPL1, IKZF4, SEC63, POC5, XIAP, SPOPL, MAP3K2, RBPJ, DENND6A, CNOT4, ACBD3, BRAF, SEC22C, SNX13, BTF3L4, ATRN, PPP4R2, SLC45A4, SLC71A1, DFFB, HOOK3, SLU7, WDR37, PCDHB2, TET1, SLC35B4, FBXO34, SMAD5, PCDHB4, SORT1, LRRC61, TAF4B, YTHDF3, SERINC5, PDZD8, ZNF445, ZKSCAN8, GRK5, SFT2D2, PURB, HYCC2, HUWE1, GUF1, GUCY2F, ANKRD33B, SACM1L, RELCH, GPD2, MYNN, RSBN1, RNF19A, SAMTOR, DYTN, ATG12, MARCHF7, GCC1, HOOK1, APPBP2, USP9X, DHX40, CHML, ERMP1, CRK, KLHL28, CYFIP2, KMT5B, CNOT7, BPNT2, CISD2, ACOX3, HS2ST1, PIGO, RPS6KA3, SLC25A32, SLC39A9, HERC2, SEMA3A, DDX6, MED14, KCNMA1, ZFR, SPAST, NAA30, NCBP3, CGGBP1, RAP1GAP2, SC5D, ST7L, AP1AR, CBLL1, SLMAP, LACC1, VGLL4, PBX1, WDR33, PATL1, LRP6, AEBP2, GOSR1, NUFIP2, SAMD5, USP45, ABHD18, SLC35A5, SLC36A1, MAN1A2, FAM120C, PANK3, NSD1, ATF7IP, PCDHB16, GTPBP10, EEA1, KLHL20, MTUS1, IPO9, UTP15, UEVLD, CDK7, TIPARP, GPALPP1, RC3H1, ZFYVE27, ARCN1, TOMM70, IPO7, SEPTIN11, PRPF18, TBL1X, CCDC88A, PAQR3, RWDD4, MANEA, IDE, UBE2J1, LCA5, DDX17, ZFYVE16, ATF2, TMEM167B, CEP85L, CCDC50, SYN3, VCPIP1, KPNA1, DCP2, PCM1, GOLPH3, SRPK2, CHP1, EFCAB14, RALGAPA1, AGO4, CCDC15, ZBTB18, H4C4, ERCC6, ZRSR2, ZNF292, PPIP5K2, FAM13B, DCAF17, RBM41, SEMA3E, ERLIN2, GMFB, VLDLR, ELMOD2, MBIP, ELOVL7, GLS, CACUL1, CPD, PROX2, AGO1, QKI, GAS7, CEP97, UBE2G1, CHM, ELMO1, GPATCH2L, TNKS2, USP33, FUBP3, CUL5, ANKRD26, DDX3X, SLC39A10, IREB2, WDCP, LPGAT1, SLC9A8, EIF2AK3, MSL3, BICRAL, PELI1, TMEM41B, GLCCI1, RELL1, EGR2, PFKP, CUL4B, SLC15A5, BTBD10, CCDC93, DHX36, NWD1, VPS39, THAP12, PPM1F, POLR3F, MTMR9, LIG3, MBTPS2, LARP4, YTHDC2, ZYG11B, UBR1, PRPF39, ATRX, ZBTB5, GPRIN3, CAB39, XPNPEP3, TLR5, MED23, CYLD, BCL6B, ITPR1, SMG7, UBXN2A, FEM1C, GPR52, ZHX1, MYO5A, OGT, STK24, RNF141, SCD, DPY19L4, CCDC127, CSNK1A1, STX6, LIMCH1, ADD3, PCDHB9, TNPO1, RFX7, DUSP11, MUC15, TTF1

Column: Data_Sheet_1.XLSX-Sheet_2-Unnamed_19
Caption: for cochlear transcriptomes across 27 samples from the above three types of SNHL models (**Supplementary Table 1**)  Click here for additional data file
Genes (324): REL, ZNF568, MFAP3, ANKLE2, RMP64, DCUN1D1, SNX30, TRAF3, SDAD1, TMOD3, RAPGEF6, NIN, MOSPD2, DENND1B, PAK2, TBL2, ITCH, DHX15, URB1, MOB1B, TENT4B, SPG11, INO80D, CKAP5, AP1S3, TTC9C, HGF, RIPK1, CEP68, PIP4K2B, CCNG2, PHIP, GK, CEP350, PRPF4, ASXL1, TIA1, AKAP10, INTS2, KDM5A, DNAJC14, SMG1, USP7, SRSF4, SLC8A1, TADA1, CCNT2, USP37, CAPN7, ZBTB1, SP1, DNMT3A, LINS1, AKAP13, TRAPPC8, G2E3, SNX27, MTF2, SORL1, LYST, WDR77, RBM27, PFKFB3, DHX9, PPP4R3B, PRP4K, PMS2, IVNS1ABP, MAPK1, HNRNPU, NMD3, API5, PUM2, PPP1R10, RNF20, ENPP4, XPO4, ERO1A, SPPL2A, EIF5, ING3, MDC1, EPS15, UBA6, TES, KCNA3, CEP170, TRMT13, ARID2, ALKBH8, MARS2, PHF12, HJURP, FAR1, OXSR1, FBXO42, RREB1, GIT2, AFF2, CSNK2A1, NOL8, RASA2, ANKRD28, TEX15, ELOA, SNAPC3, HCFC2, ZZEF1, CPEB4, LTN1, LNX2, DCAF7, VCL, NOTCH2, MALT1, CSTF2, ASXL2, GFPT1, RPUSD2, TMPPE, DDX42, ATM, ORC3, SMARCC1, TRAM2, GTF2H1, SDE2, USP24, ATAD2B, PCGF5, PPP1R12A, CPNE3, ANKIB1, GPBP1L1, SF3B1, SMAD2, CBX5, RYBP, PGGT1B, LRP8, EP400, FAM76B, RBM12, WASHC4, EPRS1, E2F3, TSN, SCAF11, BRWD3, MYADM, CALCRL, TGS1, VPS33B, AGO2, ORAI2, THOC2, TUG1, HERC1, BAZ1B, XRN2, LNPEP, CHD1, STAT5A, RAD23B, RCOR1, GNAI3, MAPK1IP1L, SYNRG, MBD4, ATF6, CBL, NETO2, DCLRE1C, TENT4A, ZEB2, TIAM1, SLF2, KPNA4, YTHDF2, GNPTAB, NFATC3, RANBP2, EYA3, PWWP2A, SEH1L, SLC35A3, PHF8, CASP8AP2, WDR26, AP5M1, ACAP2, TLR8, ATL3, GDPGP1, ANGEL2, SYNCRIP, CDC27, NRP2, MIER3, FANCM, HMGCR, SURF6, KDM7A, SMARCAD1, BACH2, TUBGCP4, BDP1, ARID3B, STAG2, CDC73, NUP153, PHF20L1, CREB1, ZC3H11A, GABPA, CDC40, IL12RB2, TASOR, ANAPC1, SOCS4, DGKH, DENND4B, XPR1, ADAMTS3, ZFP62, N4BP2, ZBTB9, RSF1, IQGAP1, SLFN12, BCL2L13, SOWAHC, FHIP2A, PGAM5, EXOC5, EIF3A, ATXN3, BTAF1, CEBPG, MDM4, VPS4B, TCERG1, INTS6, TMEM131, SLC35E1, DDX46, PHLPP2, CDAN1, TMX3, GABPB2, SREBF2, KMT2C, SCYL2, FMR1, SLC4A7, TMEM170B, HUS1, STXBP5, DMTF1, LRRC8C, TBC1D8B, VPS54, NCOA4, MTMR3, ATP11C, NFYA, SYNE3, ITPRIPL1, CPLANE2, VIRMA, WDR75, INPP4A, TCEANC, SCYL3, MBTD1, USP12, ADNP2, MAP3K1, SLK, NUP50, LPIN2, LCORL, KLHL18, RUNX1, NOS1AP, SP3, PCYT1A, CECR2, MPP7, RASA1, GAPVD1, TMCC1, ARIH1, MTMR1, ATE1, HECTD4, NUP155, MPHOSPH9, KLHL23, B4GALT6, ZBTB26, DIS3, LYSMD3, RGP1, MIER1, USP8, PPHLN1, ZSCAN29, CNOT6L, MED12L, RNMT, CNOT1, RBM26, YEATS2, SATB1, CNOT6, RPS6KB1, CNOT2, SASS6, NHSL2, PIKFYVE, PPP6C, ALMS1, TASOR2
